Paper: PMC8564638
Source: Rummagene, which extracts columns of genes from supplementary tables. Genes are given as human symbols even where the study used another organism, and not in the table's order.

Column: MOL2-15-3003-s007.xlsx-CTDatabase_reference_genes-GeneName
Caption: adult testicular biopsies with different Johnson scores indicating the steps where spermatogenesis is disrupted (J**S1**)  Supplemental File S1. Searchable annotation and expression data  Click here for additional data file
Genes (15): CT45A5, CT83, CTCFL, HORMAD1, LEMD1, MAGEA1, MAGEA10, MAGEA11, MAGEA12, MAGEA3, MAGEA4, MAGEB2, SSX3, TDRD6, TPTE

Column: MOL2-15-3003-s003.xlsx-Annotation-ENSG; MOL2-15-3003-s003.xlsx-RNA-Seq_data-ENSG
Caption: show the expected testis‐specific, preferential, or testis/brain expression patterns (Fig. 4A; see Supplemental File **S2**)  Supplemental File S2. Core CT gene annotation, cancer prognosis and RNA‐Sequencing data  Click here for additional data file
Genes (124): ATP8A2, BLTP1, C12orf56, C14orf39, C22orf42, CATSPERB, CBX5, CCDC138, CCDC15, CCDC150, CCHCR1, CDC25C, CMTM1, CNTN4, CPT1A, CRACD, CT45A1, CT45A2, CT45A3, CT45A5, CT45A6, CTAG1A, CTAG1B, CTCFL, DAZ1, DAZ2, DAZ3, DAZ4, DAZL, DCAF4L1, DCAF4L2, DIAPH3, DMRT1, EIF4E, EZHIP, FAM161A, FBXL17, GAGE1, GAGE12B, GAGE12C, GAGE12D, GAGE12E, GAGE12F, GAGE12G, GAGE12H, GAGE12J, GAGE2A, GALNTL5, GLUD2, GNG2, GRIK5, HORMAD1, IFT70A, IFT70B, IQUB, KCNV2, KDM4C, KHDC1, KHDC1L, KHDRBS3, KLHL11, KPNA5, KRIT1, LEMD1, LIN28B, MAGEA1, MAGEA10, MAGEA11, MAGEA12, MAGEA2, MAGEA2B, MAGEA3, MAGEA4, MAGEA6, MAGEB2, MBD2, MED23, MFAP3L, MTNAP1, NBPF4, NLRP7, NXF2, NXF2B, PCDHB2, PCDHB6, PDE1A, PIWIL1, PPAT, PPM1E, PTBP2, RAB27B, RALGPS2, SLC1A6, SNAPC3, SNAPC5, SOHLH2, SPANXA1, SPANXA2, SPANXB1, SPANXC, SPATA6, SPMIP5, SSX2, SSX2B, SSX3, SSX4, SSX4B, STK31, STT3B, SYCP2, TADA2A, TDRD6, TDRKH, TEX9, TMEM217, TMEM31, TPTE, TTLL11, ULK4, USP44, ZNF257, ZNF610, ZNF711, ZNF846

Column: MOL2-15-3003-s003.xlsx-Annotation-Gene; MOL2-15-3003-s003.xlsx-RNA-Seq_data-Gene
Genes (124): ATP8A2, BLTP1, C12orf56, C14orf39, C22orf42, CATSPERB, CBX5, CCDC138, CCDC15, CCDC150, CCHCR1, CDC25C, CMTM1, CNTN4, CPT1A, CRACD, CT45A1, CT45A2, CT45A3, CT45A5, CT45A6, CTAG1A, CTAG1B, CTCFL, DAZ1, DAZ2, DAZ3, DAZ4, DAZL, DCAF4L1, DCAF4L2, DIAPH3, DMRT1, EIF4E, EZHIP, FAM161A, FBXL17, GAGE1, GAGE12B, GAGE12C, GAGE12D, GAGE12E, GAGE12F, GAGE12G, GAGE12H, GAGE12J, GAGE2A, GAGE2E, GALNTL5, GLUD2, GNG2, GRIK5, HORMAD1, IFT70A, IQUB, KCNV2, KDM4C, KHDC1, KHDC1L, KHDRBS3, KLHL11, KPNA5, KRIT1, LEMD1, LIN28B, MAGEA1, MAGEA10, MAGEA11, MAGEA12, MAGEA2, MAGEA2B, MAGEA3, MAGEA4, MAGEA6, MAGEB2, MBD2, MED23, MFAP3L, MTNAP1, NBPF4, NLRP7, NXF2, NXF2B, PCDHB2, PCDHB6, PDE1A, PIWIL1, PPAT, PPM1E, PTBP2, RAB27B, RALGPS2, SLC1A6, SNAPC3, SNAPC5, SOHLH2, SPANXA1, SPANXA2, SPANXB1, SPANXC, SPATA6, SPMIP5, SSX2, SSX2B, SSX3, SSX4, SSX4B, STK31, STT3B, SYCP2, TADA2A, TDRD6, TDRKH, TEX9, TMEM217, TMEM31, TPTE, TTLL11, ULK4, USP44, ZNF257, ZNF610, ZNF711, ZNF846

Column: MOL2-15-3003-s003.xlsx-Matrix-Gene
Genes (97): ATP8A2, BLTP1, C12orf56, C14orf39, C22orf42, CATSPERB, CBX5, CCDC138, CCDC15, CCDC150, CCHCR1, CDC25C, CMTM1, CNTN4, CPT1A, CRACD, CT45A1, CTCFL, DAZ2, DAZL, DCAF4L1, DCAF4L2, DIAPH3, DMRT1, EIF4E, EZHIP, FAM161A, FBXL17, GAGE2A, GALNTL5, GLUD2, GNG2, GRIK5, HORMAD1, IFT70A, IQUB, KCNV2, KDM4C, KHDC1, KHDC1L, KHDRBS3, KLHL11, KPNA5, KRIT1, LEMD1, LIN28B, MAGEA1, MAGEA10, MAGEA11, MAGEA12, MAGEA2, MAGEA2B, MAGEA3, MAGEA4, MAGEA6, MAGEB2, MBD2, MED23, MFAP3L, MTNAP1, NBPF4, NLRP7, PCDHB2, PCDHB6, PDE1A, PIWIL1, PPAT, PPM1E, PTBP2, RAB27B, RALGPS2, SLC1A6, SNAPC3, SNAPC5, SOHLH2, SPANXB1, SPANXC, SPATA6, SPMIP5, SSX3, STK31, STT3B, SYCP2, TADA2A, TDRD6, TDRKH, TEX9, TMEM217, TMEM31, TPTE, TTLL11, ULK4, USP44, ZNF257, ZNF610, ZNF711, ZNF846
